Paper: PMC5770605
Gene lists read by software from the paper's tables and supplementary files (Rummagene). Names were converted to human gene symbols, whatever the organism studied; row order is not kept.

Column: ol-14-06-6433.nxml--Unnamed_1
Caption: expression of 8 genes increased compared with that in untreated cells at 72 h (**Table I**)  Changes in the expression of upregulated and downregulated genes following treatment with flavopiridolSymbolRPL27ARPL13ARPS20RPLP1RPL3RPS5RPL17RPL37ARPL8RPL19RPS25RPS14RPS2RPS12RPS4XRPS15RPS11RPS26LRPL27RPL36RPL4RPS9RPSARPS6RPS26LOC653881LOC91561LOC402251LOC649150LOC644511LOC648000LOC653314LOC441876LOC285053LOC441775LOC388654EEF1B2EEF1A1COX6A1COX8ANME1-2TPI1ALDOAGPX4RIPK4PFN1BCL2L1FTHL8FTHL7SPP1UBCACTBFTLALDH1A1CD24CALM2FAHD1SEPT9BUB3PPP1CCDNCL1SLC38A2
Genes (47): ACTB, ALDH1A1, ALDOA, BCL2L1, BUB3, CALM2, CD24, COX6A1, COX8A, DYNLL1, EEF1A1, EEF1B2, FAHD1, FTL, GPX4, PFN1, PPP1CC, RIPK4, RPL13A, RPL17, RPL19, RPL27, RPL27A, RPL3, RPL36, RPL37A, RPL4, RPL8, RPLP1, RPS11, RPS12, RPS14, RPS15, RPS2, RPS20, RPS25, RPS26, RPS4X, RPS5, RPS6, RPS9, RPSA, SEPTIN9, SLC38A2, SPP1, TPI1, UBC
